Paper: PMC8714917
Source: Rummagene, which extracts columns of genes from supplementary tables. Genes are given as human symbols even where the study used another organism, and not in the table's order.

Column: Data_Sheet_2.xlsx-Sheet1-Unnamed_5
Caption: Click here for additional data file
Genes (5): EGR1, IRF3, PTGER4, RELA, STAT1

Column: Data_Sheet_3.docx-0-Gene
Caption: gene β-actin was used as the reference gene. All the primers are listed in **Supplementary Table 1**  Click here for additional data file
Genes (23): AR, COP1, EGR1, HIF1A, IRAK1, IRF1, IRF3, IRF5, IRF8, JUN, MAPK1, NFAT5, PTGER4, RELA, SIRT1, SOCS1, SP1, STAT1, STAT3, SYK, TRAF6, USP18, YTHDC1
